Source: Rummagene, which extracts columns of genes from supplementary tables. Genes are given as human symbols even where the study used another organism, and not in the table's order.

Genes (8): ACSS2, EGLN3, EPAS1, KDR, MUL1, SLC2A1, SREBF1, SREBF2
Column: jci-134-164249-s027.pdf-0-Antibody

Genes (5): EGLN3, EPAS1, PDGFB, SLC2A1, VEGFA
Column: jci-134-164249-s029.xlsx-Fig4A_Transcript_Count_HIF2A_si-Unnamed_0

Genes (10): DHCR24, DHCR7, FDPS, HMGCR, HMGCS1, MVK, SCD, SQLE, SREBF1, SREBF2
Column: jci-134-164249-s029.xlsx-Fig6B_Cholesterol_Metabolism-Unnamed_0

Paper: PMC11178540
